Paper: PMC11509993
Source: Rummagene, which extracts columns of genes from supplementary tables. Genes are given as human symbols even where the study used another organism, and not in the table's order.

Column: pharmaceuticals-17-01402.nxml-Table_2-Gene_Product
Genes (15): CAMK2A, CAT, CXCL9, DDIT3, GAPDH, HHAT, IDO1, IER2, IFNB1, PPARGC1B, SEC22B, SIGLEC7, SOD1, TIRAP, USP28
